Paper: PMC7861567
Source: Rummagene, which extracts columns of genes from supplementary tables. Genes are given as human symbols even where the study used another organism, and not in the table's order.

Column: v1.xml-TABLE_3-Upstream_regulator
Genes (5): ESR1, MYCN, TCF7L2, TP53, BRD2
